Paper: PMC9241446 (part 15 of 50)
Source: Rummagene, which extracts columns of genes from supplementary tables. Genes are given as human symbols even where the study used another organism, and not in the table's order.

Column: DataSheet_1.xlsx-Supplementary_file_1-Unnamed_30
Caption: R-packages limma (28) and clusterProfiler (29) respectively. The gene set libraries for GSEA ( **Supplementary File 1**)  Gene set library for GSEA  Click here for additional data file
Genes (1365): FCER1G, MAGT1, FAAP20, PSEN1, BATF2, TMEM132D, ICAM1, AKT1, RIPK2, RANBP3L, IDS, RANBP2, SSR1, GLRA1, MYO6, FPR2, CEP63, REPS2, GRB2, PTPN22, LBP, SOCS3, NIBAN2, CCDC88C, RABGAP1L, CDH4, ROMO1, SLC26A1, TUBGCP3, TYMS, CCL19, C2, TIMM13, FZD9, RNF7, CHST13, NUP85, ZFYVE9, PYCARD, TMBIM6, OR4F5, SIPA1L1, NEFL, CLU, MOV10L1, SPAST, ACACB, BTG1, MAP3K5, RAB1A, ARHGAP35, EPB41, DMAP1, CDKN2C, AP1M2, NIPBL, RHOT2, TLR7, GADD45B, UBC, GNG8, RUVBL2, PLN, PSEN2, NTHL1, PPARGC1A, SOCS1, THPO, KLF11, TXK, NOTCH1, LDHA, SOX18, SCN5A, RELN, SIRPB1, OTUD7B, HTRA2, PTPN3, HSD17B8, ACSM4, NLRX1, OSBPL6, BLOC1S2, CREB3L1, JAG2, TBXA2R, TCIRG1, TOMM22, ARHGDIA, GALNT13, ESYT3, FGA, MRPL21, OR10D3, TOGARAM1, SMPD1, PPP1R3A, PLXND1, HM13, MLYCD, PAPOLA, TNFRSF10C, SLCO1A2, BRCA1, TP53BP2, DLL4, HES5, PPOX, RAD21, SLC7A10, ADCY8, FOXO1, PEA15, STXBP1, SOCS4, CPNE1, PRKCE, PIK3R3, MUC1, RPL10, CEP57, ERBB2, KCNH2, PRKD2, ACVRL1, PDCD7, SRSF9, POPDC2, COBLL1, ECT2, CXCL6, PPP1R11, CELSR2, IL2RG, SLN, TPR, HECW1, CUL5, ASCL2, CHST1, USE1, AKAP6, SUMO2, SESN3, RIMKLB, FZD10, SLC30A8, CLN8, GPC2, STX10, AKAP8L, NUP205, EAF1, NOD1, MECP2, SPOCK1, ZDHHC2, BOC, ACADL, ALAS1, CXCR4, GALNT11, POLR1F, HPGDS, TOB1, LRRTM1, MAPKAPK2, AGPAT1, UACA, EGR2, NEUROD1, D2HGDH, EPO, TRIM5, CHCHD4, BMF, GATA1, NKD1, GPC3, NREP, GPER1, TRIM68, DRD2, FKBP2, ERP44, ATOH8, TRPC1, POLR2K, ERBB3, HYAL2, KCNJ2, KMT2A, TRPC6, GCKR, USP19, RPS3, KLF12, TNFRSF13B, HFE, HS6ST1, DROSHA, DLL1, GNS, JAG1, SELENOI, FZD7, LEF1, NDUFAB1, ZFYVE16, TOP2B, PCLAF, PHB1, CAMK2D, CASC3, CHEK1, GRIN2B, ODF2, TMED9, NLRP3, GOLGA4, SCP2D1, IP6K2, RIC1, NCSTN, TLR3, AQP2, PSMD2, DGAT2, SLC12A7, AFG1L, PGLS, ADCY9, DNHD1, FKBP3, PSMB11, CASP8, E2F1, PLAA, TTLL13, DRD5, IRS2, TGS1, EPS8L3, NOB1, ZFP36L2, AMER1, AK8, MED12, NFS1, ITGB3, HEY2, OPRD1, NUP88, NEK2, CCAR2, SPRR3, KDR, CYB5R2, BCAS3, PARP1, MAP1LC3C, UBE2N, ATP5F1E, DUSP19, PNKP, GLI3, ABAT, EPHA3, KIF2A, AGTR1, POLR2C, TNFRSF18, FOXF2, FUT8, LATS1, STXBP5, TKFC, DRAM2, CD28, LILRA2, SMAD2, PDCD10, PENK, TRIM44, ROCK1, DST, PLA2G4E, PTPA, MEF2C, ITPR3, SYNPO2, SUMO1, HNRNPU, MVB12B, STX18, ABCG5, COG7, STRA6, CYP7A1, TP53, GPLD1, KLHL32, CNTN4, ADRA1B, NOD2, ZC3H12A, PLA2G5, ECSCR, PAK4, SNX33, INSL6, TCF3, PRCP, HSP90AB1, FABP5, DGKA, BMI1, NRG1, OSBPL9, STOML2, CGNL1, MYC, RAP1B, SEC62, SOX9, FGFR3, TRIM27, CXCL13, PODXL, GPR20, AQP5, CLGN, THBD, PHACTR1, PDCD6, PALM2AKAP2, MRPL2, SPRR2G, PLA2G4D, SEH1L, TMEM120B, RAB35, IRAK2, UGT1A10, DTX1, SCFD1, SEC61B, WDR5, UCP1, SCEL, CPA3, TTN, NKX2-1, IFITM1, CSPP1, LHB, MICALL2, KLF14, ANAPC10, DCPS, DACT2, FOXC1, FUT1, DACT1, ADCY5, PSMA8, CTSS, AKAP4, MDGA2, FADD, ST3GAL2, VPS72, AQP1, GALNT18, PTGS2, IKBKG, RASGRP2, VPS4A, ADAMTS3, GOLGA8A, NIPAL1, JCHAIN, PPP1R15A, PPID, HIF1AN, NGF, C2CD4C, HMGB1, UBE2L6, RIBC2, ODAM, ALDH7A1, CWC22, NOC4L, GOLGA3, CHRM1, RPN2, BRD2, SLAMF1, STC1, AUH, PNN, MTMR9, RPS27A, ABCA7, CRYBA4, RASIP1, HK2, STX19, HMGB2, ELOF1, TRDMT1, CHORDC1, ATP1A2, BMPER, ATP6V1G1, MYH6, STAT5B, ELANE, IFI16, MCRIP1, NKD2, IFT74, PIK3CG, RAE1, SCN7A, ATP5F1D, PPP1R35, PLK4, ZMIZ1, NLGN3, TNFRSF6B, AIF1, DPP4, EHD1, CDH3, SNCA, ATF4, ADCY7, NDUFB11, CLTRN, ADH4, SERPINE1, GEMIN4, CCNH, SPTBN1, IKZF2, BDKRB2, SULT2A1, ATP6V0A2, RTEL1, TNFSF13B, CDC26, RAB1B, SPAAR, GRK4, TENT5C, CDH2, WNT8B, SPRR2D, PDLIM2, NDUFV1, ARG2, UBA52, PLB1, FRAT1, GLI1, GPHN, GSTP1, AURKC, PRSS2, CDK5RAP3, GADD45G, TMEM50A, CDH8, ALDH3B2, ENTR1, RNF6, CARF, CLDN1, BMP6, CST3, ZFP36, TRIM6, EGR1, MYOM2, BAG4, CEACAM1, SRI, RRS1, LAMP1, TFDP3, FZR1, TAF5, EXOSC8, APOE, RXRB, PCF11, DDX3X, RAB11FIP5, DERL3, SPOCK3, PLA2G4F, NXT2, HOXA7, NLRC3, CASP1, SSX2IP, ITGB2, CALM1, EGFR, XBP1, GNG2, TENM1, PTCHD1, EXOSC10, AKT3, OR8G1, NEK6, CNOT12, MYD88, BMPR2, MOCOS, FAM20A, MIA, FNBP1L, PIK3CD, PLPP1, MAIP1, DOCK11, CBL, PIGR, KCNK5, EXOSC5, SRR, NUP37, SGMS2, MBL2, MYH14, FHIP1B, GBGT1, GOLGA2, MAOA, GATA6, ATP5MC2, SLC38A3, WDR62, DNAAF19, PIK3C2B, RNF31, SEMA7A, NKX2-6, HSD17B4, ZNF106, PPP6C, DGKZ, SLC25A22, TONSL, SLC5A6, SOX2, FZD2, LALBA, FYCO1, AQR, CREB3L2, HES1, GMPS, NHEJ1, ENPP1, ELAPOR1, RPS29, DHX32, RPS5, PKLR, SPN, LAMA4, CYB5R3, SEC11A, AHR, GATA2, DACH1, NRAS, HAS1, ARFIP1, CACNG3, PARM1, TRIB3, TNF, PTK2, SYT17, CSF3, ARAF, PARP16, SPDYA, PTK6, FGF21, ZDHHC5, MEGF10, UBE2L3, TOR1AIP2, HUS1B, YES1, PSMD9, GOLGA7B, HOXA9, LRRC14, NPR1, PLK1, LRRK2, NECTIN2, CCL5, SPX, ZNF345, CHMP1B, SAT1, RNF114, CD80, ACSM2B, TNNT2, PLA2G1B, PTPRJ, HIF1A, IFITM3, SPRR2B, ATP6V0B, ADAMTS13, PTTG1, DDR1, CUL7, KCNMB4, S100A13, OBSL1, ATP5F1A, ATP5MGL, FIGNL2, PAPSS1, SLC9C1, RAB5B, SMPX, RAC1, NID1, NTNG2, PIGO, CDC73, KRT6A, TPD52, CD79A, SOBP, TNIP3, TNFRSF11A, ALOX15, FAR1, CAPN1, CTR9, CELF6, MUSK, ATP6V1E2, TRIOBP, ADCY4, TRAF3, RPL26, LRP6, PSMB10, LRP4, EXOSC9, SPI1, THG1L, SYT1, STRIP1, CENPC, TNFAIP3, MYLK, PRKAA1, SHH, CACNG7, KIF25, SAR1A, YKT6, GTF2E1, CABIN1, NLGN1, CAPN3, EEF1E1, ALK, MEN1, TRAF2, NUP153, CD36, MAML1, CDKN2AIP, SMG1, UGP2, LAPTM4B, SLC6A6, CTSH, ITGB8, HDAC9, COL14A1, FFAR3, THEM4, GABRB1, CCT2, NLRP9, SPR, PDPK1, RIPK1, KIF14, NLRP1, IFNL3, HDAC6, C2CD4D, TM9SF4, CDK5RAP2, STK4, PROK1, AREG, PSMD6, CTSK, WLS, WNT10A, POLR2D, UBE2D1, SLC46A1, IPO5, KDM1A, SNRPD1, TNFSF15, PRKCB, SRSF10, ATF2, INPPL1, PON1, PARK7, RAB11FIP4, PPP1R36, TGFA, VPS35, CLTA, SKOR1, DAPL1, CASP9, DPYSL2, CTNNB1, DCC, NPPB, S100A12, RAD9B, DVL1, RNF4, PREX1, FKBP6, LMOD2, CMBL, FOXM1, SPPL3, BCL9L, DNM1L, SHC4, IL22RA2, RAD54B, IL21, BBC3, DDX6, SLC6A14, YTHDF3, APP, DEDD, CCL4L1, STX4, NXF1, XPO4, USF1, TRAT1, HTT, MAOB, KCNMA1, UHMK1, CENPE, AATF, HSPA1B, RHOG, EIF2B4, UBE2D3, SLC35F6, EPS8, CAPN7, ZNF148, NUP160, SLC18A3, PGK1, CFP, APOO, CALR, GPI, PSMD3, PIBF1, ATP1A1, MCU, PTBP1, FITM1, CDK1, WNK4, VAPB, IFI6, PERP, CAMSAP3, KCNC4, WFS1, CALML4, GDF7, BAG5, ADAR, STARD13, RAB40C, ATP2C2, DRD3, IRS1, EPSTI1, SLC39A6, WNT2, SYK, SDC4, PRKCG, TFB1M, HGF, SFRP1, DAXX, PTH, CYP4F11, SLIT2, CRLF3, POLR2B, IGFBP5, ADCY3, PIP5K1C, UBA7, KNG1, ALDH3A2, SCN2A, PRKN, ATR, LRSAM1, TIMM10, TEKT2, MRPS11, CRMP1, BCL11A, DUSP10, NTF4, GSK3A, ASCL1, PTAFR, DAG1, HS3ST3A1, SLC52A2, ADIPOR1, CLSPN, TNN, GLI2, CREB3L3, WDR24, NGFR, PRG2, ZMAT1, LOXL2, MYLK3, GPR101, GPC5, MAP2K1, PATE4, ALOX5, VPS53, C4BPB, ACADVL, MVB12A, LRP5, TUBB6, PDE2A, GLS, PLCE1, NTNG1, NTF3, BOLL, MRPL15, FIS1, RNF212B, NR1H4, SEC31B, SLC9A1, UBB, DDX25, KIF5A, ROCK2, FABP12, NRBF2, C1GALT1C1, ACAT2, SERPING1, IGF1, ITSN1, YWHAQ, PAK1, TBC1D12, CHAC1, ARSB, PPP3CC, EHD3, XPO5, CCR7, BTG2, SOCS2, SLC25A33, MYH11, UQCR10, FGF23, NKX2-5, E2F2, NFIL3, PNPLA7, RASAL2, MNDA, SEMA3G, ERAP2, SCD5, GP1BA, PSAPL1, RB1CC1, POLR2L, CSN2, SOS1, TAF1B, NR0B2, PDK4, SERPINF2, ITGA9, PRCC, ATXN2, CBLB, RAB26, EIF4E2, FRZB, CCDC180, CHMP4A, GPR65, MYO9B, FLT3LG, DMAC1, MDH1, TP73, HELB, XRCC5, IFT56, GDF2, ULBP2, TM4SF20, APOBEC3F, CNTN1, ZFP36L1, RMDN3, TIMM50, TREX1, DVL2, SCN3B, TM7SF2, PTPRM, TAB2, DHX9, S100A10, TOMM40, FHL1, PDGFB, MAML2, DLGAP2, FBXL20, RAP2C, PPARGC1B, F13B, LAMA3, SLC11A1, PTDSS1, EPHA4, GPC4, CCN1, IGSF22, HPGD, PROKR2, CCNL2, EMG1, SLC5A1, POLR2I, ZPR1, PSCA, MAP3K6, KRIT1, MAP3K7, VPS4B, LEFTY1, RAD51AP1, EIF4E, RNF5, PLG, PROM2, UBXN2A, ELK4, ABCD1, CYP11A1, DHFR, NT5C, MTMR7, TIMM8B, SYNDIG1, PIP4K2B, ERG28, SEMA5A, AURKA, PUM1, NEU4, ASB2, GSK3B, INHBA, PHLDA3, ZNF703, TRAF6, APPL1, BABAM2, LGALS3, SESN2, CDH9, UBASH3B, RGMA, NCKAP1L, STXBP2, AVPR2, PSMD1, MTMR8, UFL1, IL12B, PSMD7, ATP1A4, TRABD2B, PPP1R2C, ITGAV, FGF20, RPTOR, KCNG2, ARPC1B, NEUROD2, STAB2, BBS4, GOT2, OVOL2, FZD5, NUP188, NOL6, PRKAG2, PARD6A, RNF19A, SNX1, RPL15, HSF4, MGST3, ABHD3, MRM2, CEP55, TWIST1, PTK2B, MIF, ATP4B, ATP1A3, AFF3, PDXP, PBLD, DEAF1, AP3M1, MED17, APBB1, PRKCD, SNRPB, ARPP19, HJURP, FGFR2, MITD1, ADRB2, PDHB, TOMM20, LRP8, RPL13, CDC23, CLASP1, GNG4, PARG, ACTB, BABAM1, TEAD4, TFF2, DHCR7, TANK, MCL1, AKT2, PQBP1, MAPK7, ALG6, PKD2, DENND3, PRF1, PRKG1, TWF2, ESRRB, JPH1, RXRA, ABCG2, SKP1, ORC5, B2M, AXL, ATP6V1F, ALDH1B1, XRCC6, NDUFB8, RPL12, ABHD2, CCND1, CLVS1, TOP3B, RXRG, FLOT1, CALML3, ERCC2, CLASP2, ATP9A, LONP1, CH25H, ELOVL4, NLRC5, IFNK, TMPRSS4, ADGRG6, CD14, CSF1, SCN9A, LRP1, KLC2, DSN1, ACMSD, HLA-G, SLC16A9, ATAD1, SYMPK, FGF2, DLST, POLR2F, TEAD1, ACAT1, RAB11FIP2, BMP3, RNF8, DNMT3L, FOXO3, GADD45A, CFL1, STAMBP, WDR45, MAP2, CCKAR, CYP4F2, KANK1, SLC22A13, PEG10, POLB, GRM5, FOXO4, HLA-C, CHTOP, EPB41L3, NLK, BTRC, PRKCI, RAP1A, HKDC1, MST1R, BMAL1, VCP, NUAK2, SAMD15, SHOC2, H4C4, NOG, BCCIP, NSDHL, WNT1, AKAP7, GPAA1, CBFA2T3, GLRA3, MIP, HSP90B1, SLC38A8, DRD1, OPRL1, PPP4R1, GTPBP1, PSMD5, SPTY2D1, PHACTR4, CD9, MAPK3, RPS2, IDI1, SCX, CSNK1D, CDH5, SNRPA1, CREB3L4, WNT11, SRSF2, SNX27, SUSD4, ACAA2, NOS1, ZDHHC12, FANCB, PROK2, PTGDR, SLC22A14, E2F3, ATP6AP2, MIER2, JUND, EXOSC7, LGALS9, ST3GAL4, CCL3, CTSL, ZFAND4, PMPCB, CRKL, MRPL12, MYB, MTMR4, NUMBL, TRPC3, DDX5, GLS2, DEFB1, TNFSF18, FYN, CYP1B1, SLC36A2, PPBP, GPM6A, VIL1, DHX36, RBM14, AQP7, MACF1, ICMT, DSCAM, SCARB1, FHOD1, BRCC3, BAMBI, RABGGTA, MAPK1, KDM2A, PRKACA, PRKCA, HIBCH, WDR82, SCAF4, GABRB2, NOLC1, TFE3, NRXN1, CSRP3, NLRP7, PMM1, RAB29, PMEPA1, NPHP3, AKAP9, FLT3, ADCY1, VTI1A, SIK1, NUMA1, HHIP, SIN3A, PCK2, ADCY6, RBBP6, PRL, DGCR8, MYBPHL, HTR2B, GNG3, RAF1, PCSK2, LRP2, OSBPL8, MT-ND6, TCN1, STAT1, SLCO1B1, CETP, IP6K1, SNRPD3, CLCN3, SGSH, PIK3R2, ATP5PO, VPS11, HOXA1, C4BPA, ZAP70, SLC39A2, MFN2, PIP4K2A, PRKCH, IL1RN, ADCY2, COL2A1, PCK1, ABHD4, CELF2, HSF1, AARS1, PRSS8, OAZ1, CCL8, CLDN2, SH3BP4, UCP3, NDUFAF3, NDNF, MT-ND1, LPCAT1, BRDT, STX5, PHLDA1, RACK1, CYP19A1, AVPR1B, CIB1, PSMD8, GADD45GIP1, SERPINA1, MAP3K20, PSMF1, MIS18BP1, AFF4, PICALM, CCN2, ERRFI1, NSD3, PTPRG, SLC30A9, MAGEL2, MYL11, NKX3-1, MANBA, FUT6, FLCN, AHCTF1, NLRC4

Column: DataSheet_1.xlsx-Supplementary_file_1-Unnamed_31
Caption: R-packages limma (28) and clusterProfiler (29) respectively. The gene set libraries for GSEA ( **Supplementary File 1**)  Gene set library for GSEA  Click here for additional data file
Genes (1364): MAPKBP1, ADCY3, GNMT, SHH, ATP7A, GPR37L1, DUSP26, IARS1, HMGCR, HPR, YTHDF2, CCSER2, CD38, MARVELD2, PDK4, RPL13, MAP6, HFE, TOB1, LMAN1, SPOCK2, ROMO1, CDC27, DUX4, ELANE, MAPK7, PTPA, EGFR, FZD8, NFKB1, VWC2, DDRGK1, CCND2, ECT2, ABHD12, MAPK1, RBBP5, PTK6, EPS15, IFNL1, HADH, SOCS3, S100A12, FAM111A, LDLRAD4, YY1, STAP1, PDZD2, BACH1, GDF6, PITX2, CELA2A, TANK, PRKAG1, SPEN, CYP4F11, PAQR3, EFNB2, SLC39A8, SOX8, CHST8, SEPHS2, VTI1B, ACER1, TM7SF2, GALT, PPP2CA, NLRP8, TTN, NDUFB3, NR1D1, IL3RA, TMEM9B, HIF1A, SLC38A6, STX5, SHC1, IPO4, PLLP, RAB40A, IRS1, METTL16, CTSK, GSTT2B, TNFAIP3, INSR, CDH8, TSG101, PIK3R1, NPC2, RORB, PCK1, PARD6A, PPP3CA, MAP3K6, SHARPIN, TRPM4, ST3GAL3, CSF3, PTGS2, KIF14, SCN3A, HMGB2, MRPL20, RPS6KA5, UROC1, ASCL1, LOXL2, CREB3L2, E2F4, OTX2, POSTN, PPP4R2, TRIM27, RAB25, RACK1, PRKCB, MYL12B, MAML1, CXCR4, MIER1, ATP5PD, BUB1, MFN2, DRAM2, LZTS1, DHX36, CYP1B1, CPNE1, SCN5A, RPS27A, VPS11, NHERF2, AKAP6, PSAP, L3MBTL1, BMP2, CDC26, MUSK, CALM1, CHST12, MRPL37, ADGRG6, RND1, TNFRSF18, CC2D2A, RFK, RNF135, E2F7, RSU1, UBE3C, NOS3, SCARB2, GPRASP3, PRIMPOL, ALDH3B1, URI1, RNF152, CHST9, B3GALT1, CREB3L1, CXCL6, LAMC1, ATXN3, RAB7B, PPARGC1A, HPGDS, GPC6, SLC1A1, AOX1, BRD7, PPM1F, COG5, ATP2C1, EDNRA, UBD, BSN, LEO1, ABL1, DLL1, GATA3, KCNH2, LMOD1, ADCY9, CD3G, GPHN, PRKCI, VTN, NPAS4, PRKAA1, TOR1AIP2, ENO3, SLC9C2, ADAM8, FIGNL1, CPNE3, PLA2G1B, PARD6B, DNM1L, MCAT, NCKAP1L, HAS2, RCC2, ATP5IF1, OR13J1, NDUFA13, ATP5F1D, S1PR4, WNT3, SSH1, ZRANB3, PLSCR1, GCKR, FRRS1L, ZFYVE28, HSPB3, ATM, AKR1C3, NKX2-1, RCHY1, SOSTDC1, BLOC1S3, GNG8, CUX2, GK5, S100A11, PLK1, SRC, CDKN2D, IL12B, PSMB10, ARPC1B, SPRR3, FGF21, TCOF1, DLL4, CLDN1, MYB, SLC16A7, KCNN2, FGF22, ALDH2, SMAD3, ORM1, PRIM2, CPNE7, BAG1, SNTA1, NEDD4, WNK1, TAS2R45, SLC6A17, MOSPD2, SNX31, CNOT9, KMT5A, POLD4, ASAP3, POR, ABCA2, ECSCR, UBE3A, STAP2, MAP2K1, USP10, ZIC3, SPRR2E, ATP6V0A4, NOSTRIN, GUSB, EFCAB5, IFT54, ZFYVE1, PRNP, CHRM5, LILRA4, COX8A, STXBP3, OR10K2, METRNL, RPL15, PSMD9, ATP5PO, SPDYA, HOXA11, HAO1, SEMA7A, CD3E, IRAK3, FZD3, IKBKB, BICD1, HES5, CDC50A, LGALS3, PCSK5, ITPR1, PSMD6, CALML4, MLST8, STRAP, EPRS1, AAAS, NXF1, RASD2, HSPA1B, ECE1, RPS19, PRKCH, MMP21, EPHA3, HGF, CRB3, CHORDC1, ING5, JADE2, DYRK3, GNG7, SEMA3G, CREB3L3, PFKFB2, AMBRA1, ESYT2, GIT2, BMPER, SLC25A31, MEF2B, H2BC11, CTSC, AK9, SLC16A3, H2AX, CHRM3, CD36, ROPN1B, PPARGC1B, FHIT, VSTM4, CREBBP, OR6B3, SLIT1, NUP160, GPLD1, BAG4, USP45, NKIRAS1, E2F3, GNG3, BAG6, PIK3C2A, NR0B1, VPS51, ADARB1, CHMP1A, IMMP2L, CA2, AICDA, STAT1, PROK2, NKX2-6, ABRACL, OVOL2, CTNNB1, ACTC1, AQP6, RNF111, POLR2D, NKX3-1, PIK3R3, SLC30A10, PRKACA, FERMT2, CXADR, CASC3, ERBB4, FLRT3, SERPINE2, DENND2C, BEST2, CLDN3, ACOT12, USP47, TNFSF10, MIF, FGF1, AIF1, CCDC93, WNT4, RAB24, PCSK1, UBE2D1, TEKT3, MAP2K2, LDHA, ABCA1, B2M, NTN1, CYP51A1, LRP1, PNP, RAB1B, SLCO2B1, HSPD1, MSRA, PDZD8, AP3S1, IFI16, PIK3R4, CCDC88B, HTATIP2, GPC4, SNRPC, LPCAT1, POLR2E, CAPN3, FUT3, FZD1, PAK3, CD1D, ST18, CCT4, CCND3, RB1, APP, TNIP3, HOXA7, PNCK, EXOSC10, SIPA1L3, FITM2, CSNK1D, GIPR, SSU72, SLC7A2, PIP4K2B, DUSP19, ARHGDIA, NPY, ALOX15, COL12A1, PTPRR, UIMC1, RAC1, PSMD3, MUC1, OPN1LW, NOL9, SOCS4, UBTF, LRP6, DVL1, ACSS2, PPP1R26, JAM3, NCSTN, CHST11, GLI3, ZFPM2, SCYL2, MTDH, SALL2, FGFR4, GLRA2, ZDHHC18, EXOSC6, DHX33, ACAN, CASP9, IFIT1, GSK3A, CCT8, SOCS1, H2BC21, EHD3, ATP6V1G1, GRM4, BTRC, POMP, ADCY6, MTTP, MDFI, AARS1, CASP8, SCD, CXCL16, UQCR11, PMVK, MAP2K6, KIF20A, GPATCH2, HSD17B6, TPBGL, TFRC, ROCK2, IL33, PRKCG, SELENOS, ZC3H12A, ACER2, RALB, DND1, SNX14, HAO2, ZMIZ1, SMAD1, ESR1, CHEK1, CUL3, MTMR9, SGCD, FAR2, OPA1, ICAM1, B4GALNT2, GATC, LGMN, TNRC6A, WNT2, ALG3, HNRNPLL, CRP, ADCY5, ELOVL7, SEC31A, PBLD, MEAF6, POLD1, RRAS, GPI, TNNI2, BCL10, CENPF, SLC30A1, PEX5L, ABCG2, CD44, DLGAP5, LRSAM1, WRN, HABP4, CLASP1, ATP6V1E2, CBY1, POPDC1, SYNDIG1, NKX2-5, ATP1A3, H4C6, SNF8, NRAS, HSD11B1, NRP1, RPL19, SLC30A5, RSF1, CASR, TRIM44, PLA2G4A, GPIHBP1, RAP1B, PIGR, MAP3K8, CERK, ME3, DPYSL3, RNF115, MKS1, SLC2A4, BDKRB1, SLC39A10, AP2M1, RPL12, ZKSCAN3, RPA3, FPGS, RAB3B, STX4, MICALL1, LRP5, BCL2, PIP4K2C, SGPP1, NDNF, TCEAL7, UBR1, PGC, DNAAF11, CLN6, CASP4, ALAD, CEP63, UBB, PIP4K2A, CCKAR, SWI5, MRPL9, NUP107, PAIP1, REG3G, PTPN22, WAS, PTBP1, PMM2, PPP3CB, GPER1, GABRA3, FLCN, ATP1A2, CLU, EDEM1, SIAH1, ADAMTS5, NRCAM, HOXA5, NT5C2, SESN2, TWF2, SRSF2, PMPCA, SLN, COX6A1, DRD3, SULT1C4, RAB35, PPP1R15A, MIF4GD, EAF2, PIK3CG, PLK3, STAT3, PSMD5, TEAD2, PRKCE, SOX2, PLCG1, MAGEA3, CCDC13, FPR3, PITX3, RAMP3, NPPC, UBAP2L, DYNLT2B, CDH4, N4BP1, RIPK2, AGR2, ATF2, TRPC1, CENPA, PRELP, CNDP1, CPM, CCHCR1, MT-ND6, NEUROD1, LIAS, SERPINB4, YWHAE, ASB1, GPR26, IL23A, C3, ATP4A, RUVBL1, SLC4A1, RGS2, CCR3, LRRN1, KLF10, CCNH, ROCK1, LOC102724971, PSKH1, PRKCA, GPATCH3, COX8C, ABCB6, ARFIP2, ST3GAL5, SNCA, SLC5A3, ACVR1B, GPN1, EIF5B, RILP, STXBP5L, PRCP, ARHGAP1, TRIM6, DRD5, ACSM3, DDX3X, NQO1, VCP, FGF8, SFXN5, APOC1, CYFIP1, EPHB2, CNKSR1, DRD4, CALB1, FKBP2, C2CD4A, IL2RG, NYAP1, GHSR, PREX1, AQP4, LIMD1, WDR91, OMA1, BUD23, TBX21, FRZB, CD19, TSEN2, DGAT1, GOLGA7B, EXOSC8, IRGM, ZFYVE16, GADD45B, JPH2, RAE1, RAB1A, COMMD1, SLC6A4, RASAL3, OSBP, POLE4, ARAF, TOP3A, GALNT10, NLRP4, CORO1C, GLMN, PSMB11, RXRA, IL4I1, GNG5, DDO, PDGFA, ADRB3, HECW1, CETN2, H4C11, FRAT2, SLC9A2, HES1, BATF2, NUP188, NUP62, IVD, DENND3, SLC9A1, ADCY7, SLC35D1, BCCIP, CRHBP, SCN11A, CALR, ITGA2B, GOLGA5, SERPINH1, RNF6, TFG, CCND1, ANAPC11, AQP3, FBLN1, IPPK, KIF5B, IDE, MYH10, ALOX5, RORA, IL6ST, ATP6AP1, LONRF2, ITGAV, RPS28, CNST, FOXO1, RAD54L, ISG15, WBP2, MTA2, KIAA0319, AKT1, PTEN, HERC2, UBN1, AWAT1, CRB2, JUND, MRNIP, SERPINE1, CFP, PLCE1, ZNF366, ASCL4, WWTR1, EDNRB, ALS2CL, MICALL2, KHSRP, PAK6, ITGA8, ALKBH1, FKBP14, CSF2, NEDD4L, TNPO3, EHMT1, CDC23, BMAL1, PACSIN1, RELB, NLRP2, ADAM11, MAPK3, HLA-A, IDS, ASAH1, ARHGEF12, EXOSC9, ABRAXAS2, CIB1, DHX9, WFS1, CCAR2, NMD3, TCF21, LCAT, MST1R, TRIM71, RAB26, UBE2D3, EPHB1, LAMC2, RUNX1T1, RPL28, APOE, LMOD2, ZNF148, DOCK11, LY6H, FRY, CHD1L, IFITM1, HLA-G, IFNB1, IKBKG, PROM2, PARK7, HNRNPU, KEL, PLCB1, STRA6, RPL10, MGAT5B, SKOR2, LPAR1, RPS3, MECP2, F2R, MAOB, ATP5F1B, JAK1, NDUFB7, PPP1CC, DDX20, PTPDC1, DCTN1, RBBP4, PARD3, POLR2J, CYSLTR2, CDC14C, C2CD4D, TRH, FGF2, RANGRF, CDH1, CREB3L4, ORMDL2, SIN3B, BRSK2, SAR1B, SCX, GOT1, IRAK1, TBC1D13, GNE, RNF4, MEN1, BID, EMD, MUC2, DDX23, POLR2C, SKOR1, EPHA1, SAT2, VPS4A, GSTO1, AQP1, GBP2, LARS1, BCL2L10, NLN, LDLR, MTERF4, HNRNPR, SPG7, PSMD7, MSR1, TUT4, BRIP1, BSG, P2RY10, TBK1, IFT74, RAPGEF2, SLC16A12, ANKRD1, CNP, POTEI, THG1L, HYAL2, RPA2, BMI1, BAK1, LPL, FBLIM1, TMEM120A, ENPP1, ZC3H7A, IL12RB1, SRMS, MED14, IGF2, ANKZF1, CD34, USH1C, PCK2, RNF8, FCN1, CDH2, JAG2, HSF1, PAM16, ID3, VPS4B, TCF7L2, GBP5, BTG1, RNF19B, ELAVL1, SMAD4, SYMPK, FKTN, TEAD3, BBS4, ABHD3, MAP3K5, TWIST1, XBP1, WNT11, PDXP, CBLC, APOL2, LEF1, HSD11B2, TRAF5, UHRF1, PLD1, TNFRSF10B, GDF3, CHMP1B, SLCO1B1, LYN, DCAF1, STYK1, ACAT1, PDPN, EGR1, NGFR, PINX1, SLC37A4, SLC25A23, DDX18, ACVRL1, PIBF1, CYFIP2, VCL, SLU7, SP100, SPZ1, IL23R, SLC34A3, DPP4, CHIC2, NDUFA12, DNPEP, SLC22A14, MAP2K3, ANKRD54, PYCARD, NDUFAF4, ARHGAP40, GTF2E1, ADRB2, STOX1, PGAM1, CYBB, PRKN, NKD1, ACACA, FAN1, FGA, GRK6, MAP3K7, SRSF9, PDZK1, XPO4, IL27, VDAC2, BPIFA1, NPHP1, EEF2, PTPRJ, SIX1, LMF1, SRSF1, RBM47, GDF10, ORC2, TNF, MSRB2, PLPP5, SDC1, PIK3CD, VIPR2, DPP6, MYLK3, PRKAR2B, LCK, FNBP1L, SYT16, CHSY1, RPS5, POF1B, PARL, GRM6, HSP90AB1, RAB27A, DROSHA, DENND1A, ATP6V0C, POLR2L, DYNC2I1, IL22RA1, SAMSN1, INS, PAK1, PARN, C1QBP, KLHL10, DTX1, MAP2K4, KNSTRN, BCL2L11, ATP6V1C1, LPAR4, CLVS2, OCSTAMP, PKD1L1, FBXO4, ARSB, MYC, RECQL4, RRBP1, GRK3, CLASP2, KDR, DMAP1, PC, E2F1, GLYAT, PDHB, CCL19, ARHGDIB, USP6NL, AK4, TONSL, IGF1, CCDC85B, YAP1, PTGDR, MCCC1, PTK2B, CHMP7, HNF4A, CLP1, RAB3D, LRP8, ZNF703, ATP5MF, HRAS, CTSE, GSTP1, EFHB, HTR2B, GEMIN2, CSDE1, RPTOR, DCAF4, INPP5K, PRPH, SNX32, GRIK3, CLIC5, NLRP7, STX12, MRPL11, SFRP1, ABCD2, AKT3, GAL3ST1, HEXA, VTI1A, BDH2, FADD, SH3BP1, NOG, ITGB5, TNFSF14, MAP1LC3A, MRPL3, STMN2, SYNPO2, AMELX, ENO2, SLC36A1, ACTR1A, IFT46, RIMKLA, GPC3, ZNF16, PLK5, FABP6, TRABD2B, MED16, DDR2, PKDCC, CXCL5, TPD52, NUP153, SLIT2, DOCK4, AP2A1, CACNG4, CRABP2, SLC25A21, METTL3, RNF31, USP36, XRCC6, TDRD7, PSMD8, DDX41, LRRC3, PTPRK, TRPC6, RELN, ATP1A1, PSEN2, SLBP, MRPS11, VASP, SH2D1A, PHACTR4, MAGEA2, AP2S1, NDUFV2, PRPS1L1, ABHD5, GPNMB, DAXX, H3C15, PLA2G4C, BCAN, DDB2, PRKCD, GYG1, FARP2, SASH1, BNIP3, ST3GAL4, FZD2, MPP2, SETX, PCSK9, FZR1, FNIP2, NTF3, CTSL, BMP15, STK38L, ADIPOQ, PKD2, MALT1, APBB2, PHLDB1, RPL14, CNTROB, MAGT1, EPB41, EBP, ATP1A4, BRCA1, FZD9, LRPAP1, CLN3, CCNC, THBS1, SLCO5A1, GMPS, TFPI, MLLT11, PDE2A, OMD, CITED1, SIAH2, ZNF17, LETMD1, DUSP16, SUMO1, TRIM21, SH3GL2, LMCD1, FGF17, MTREX, PPP1R36, RETREG1, MEOX1, GABARAP, UPP1, MAP1LC3B, NUMA1, RIMS3, SNCB, ACTB, ZC3H7B, DSCC1, FURIN, MAGOH, PROK1, ADCY2, CYP7A1, PRDX2, BBC3, TLR7, SMAD7, ZNF622, AMOT, ZFP36, ADCY4, BRIX1, GOLPH3, CWH43, NPTX1, HMGB1, EXOSC5, RAB29, ADCY8, UXT, HADHA, ARHGEF11, RAP1A, PPP6C, KIF5C, PHLDB2, AKT2, AGAP2, METTL14, PWP2, GRIN2B, SIX4, BRCA2, GRB7, EEF2KMT, RPS27L, CFL1, ADRA1D, CD80, XRCC5, NFS1, HPGD, ENPP4, SLC22A16, NEDD9, LRP2, TBC1D8B, GSTK1, TMPRSS3, MUCL1, PEF1, EMILIN1, RELA, NR1H3, ARID5B, CRKL, TAF1A, GPR157, NOD2, PRL, MON2, LHB, ASGR1, APOH, FPR2, H1-8, CTSS, KLC1, WBP4, ST3GAL6, CHST2, AGPAT2, SYVN1, NUP43, ERBB3, TIRAP, RGL2, TMPRSS6, GTF2E2, ZFP36L2, MAGEA1, ITIH4, CD9, KCNMA1, SCN1B, AGPAT1, PIGX, SCFD1, CCR7, MVB12A, PCYT2, STX18, PANX1, TAF1L, CST3, CEP250, UGT1A5, APOBEC3G, MYH7, PODXL, RAB12, ELAPOR1, SULT1A3, UBE2D2
